Paper: PMC3128359
Gene lists read by software from the paper's tables and supplementary files (Rummagene). Names were converted to human gene symbols, whatever the organism studied; row order is not kept.

Column: jcbn-49-1.nxml--Gene_name
Caption: and oligo-dT primer. We performed real-time PCR by using the primers described in Table **2**  Sequence of oligonucleotide primers for quantitative RT-PCR analysisPPARγadiponectinHSLATGLSREBP-1cChREBPACCFASPPARαACOUCP2PGC-1αCYP7A1ABCG5β-actin
Genes (8): ABCG5 ADIPOQ CYP7A1 FAS KLK15 LIPE PNPLA2 UCP2
